Paper: PMC9296552
Gene lists read by software from the paper's tables and supplementary files (Rummagene). Names were converted to human gene symbols, whatever the organism studied; row order is not kept.

Column: 41598_2022_Article_16671.nxml--Upregulated_by
Caption: for the overall protein expression was generated using the log2 FC score and − log**1**  The DEPs detected between PANC10.05 and SW1990PANC10.05EEF2MDH2PEPDGRNACTG1SW1990HSPG2AGRNTGM2TGFβIPTX3LCN2
Genes (10): MDH2 HSPG2 GRN EEF2 TGM2 ACTG1 AGRN PTX3 PEPD LCN2
